Paper: PMC11579030
Gene lists read by software from the paper's tables and supplementary files (Rummagene). Names were converted to human gene symbols, whatever the organism studied; row order is not kept.

Column: 41467_2024_53874_MOESM1_ESM.pdf-1-Gene_symbol
Genes (13): CHD7, EIF3D, EIF3E, EIF4A1, EIF4B, EZH2, GRIP1, MIOS, NCAM1, ROBO1, RPL17, TWIST1, YY1

Column: 41467_2024_53874_MOESM4_ESM.xlsx-Supplementary_Data_1-Unnamed_15; 41467_2024_53874_MOESM6_ESM.xlsx-Fig_5-Fig_5j
Genes (418): ACSL4, ADCY2, ADCYAP1, ADCYAP1R1, ADRA2C, AIPL1, ALDH1A2, ALK, AMPH, ANK1, ANKS1B, ANXA1, ARC, ASTN1, ATCAY, ATOH1, ATP1A3, ATP2B2, ATP8A2, BARHL1, BARHL2, BASP1, BCL11A, BCL11B, BDNF, BMP2, BMP5, BMP7, BRSK2, BTBD3, CACNA1A, CACNA1B, CACNG8, CADM1, CADM2, CADPS, CALB1, CALB2, CAV3, CBLN1, CBLN4, CCDC66, CDH11, CDH2, CDH4, CDH8, CDK5R2, CDK6, CHAT, CHD7, CHL1, CHODL, CHRM2, CHRM3, CHRNA4, CHRNA7, CLSTN2, CNR1, CNTN1, CNTN4, CNTN6, CNTNAP2, CNTNAP4, CPLX2, CRB1, CRHBP, CRMP1, CRTAC1, CTNND2, CXCR4, DAB1, DAB2IP, DACT1, DBX1, DCC, DCLK1, DGKI, DKK1, DLG2, DLGAP1, DLGAP2, DMD, DMRTA2, DNAJC6, DNER, DNM1, DOC2B, DPP6, DPYSL3, DPYSL5, DRD1, DRD2, DSCAML1, DST, DTNA, EDNRB, EGFLAM, EGR2, EMX1, EMX2, EN1, EN2, EOMES, EPB41L3, EPHA4, EPHA8, EPHB1, ERC2, ERMN, ESR1, ETV1, EXT1, EYA1, FAT4, FERD3L, FEV, FEZF1, FEZF2, FGF20, FGF5, FGF8, FGFR2, FLRT2, FLRT3, FOXA2, FOXB1, FOXD1, FOXN4, FSCN1, FSTL4, FZD10, GABRA1, GABRA2, GABRA4, GABRA5, GABRB1, GABRB2, GABRB3, GABRG1, GABRG2, GABRG3, GABRR3, GAD1, GAP43, GATA3, GBX1, GDF6, GDF7, GLRA1, GLRA3, GLRB, GLRX3, GNAQ, GPM6A, GRIA1, GRIA2, GRIA4, GRID2, GRIK3, GRIK4, GRIN1, GRIN2A, GRIN2C, GRIN3B, GRIP1, GRM1, GRM3, GRM4, GRM5, GRM8, GRXCR1, GSG1L, HAP1, HCN1, HDAC9, HEY2, HGF, HMG20A, HRH3, HTR2A, IAPP, ID4, IER2, IFNG, IGF2BP1, IL6, IQSEC3, ISL1, ITGA1, JAM3, KANK1, KCNA1, KCNA3, KCNA4, KCNA6, KCNB1, KCNC1, KCNC4, KCND2, KCNJ2, KCNK2, KCNK9, KCNQ2, KCNQ3, KCTD12, KCTD16, KCTD8, KIF13B, KIF26A, KIF26B, KLHL14, KNDC1, LAMA2, LEF1, LHX1, LHX8, LIG4, LIN28A, LINGO1, LINGO2, LMX1A, LPAR1, LRFN5, LRRC7, LRRTM3, LZTS1, MCOLN3, MDGA2, MEF2C, METRN, MICALL2, MMP24, NCAM1, NEGR1, NELL2, NEUROD4, NEUROG1, NEUROG2, NKX2-8, NKX6-1, NKX6-2, NLGN4X, NOG, NOS1, NPAS4, NPBWR2, NPY5R, NR2F2, NR4A2, NRCAM, NRG1, NRG3, NRSN1, NRXN1, NTF3, NTM, NTNG2, NTRK2, NTS, OLFM1, OLFM3, OPA1, OPCML, OSBP2, OTX2, P2RY1, PAM, PAQR3, PAX2, PAX6, PAX7, PBX1, PBX3, PCDH15, PCDH9, PCLO, PCSK2, PDE2A, PDE4B, PHACTR1, PITX2, PLAG1, POSTN, POU3F2, POU4F2, PRDM13, PRDM16, PRDM6, PRDM8, PREX1, PRKCG, PRKCQ, PRKG1, PROM1, PRRX1, PSD2, PTF1A, PTGS2, PTN, PTPRD, PTPRK, PTPRM, PTPRN, PTPRN2, PTPRO, PTPRR, PTPRZ1, RAB3C, RAP1GAP, RAPGEF1, RASGRF1, RBFOX3, RELN, RGS17, RGS20, RIMBP2, RIMS1, RIMS2, ROBO1, ROBO2, RORA, RORB, RP1, RSPO2, RTN1, RUNX1, RUNX2, RXRA, S1PR1, SALL1, SALL3, SATB2, SCN11A, SCN1A, SCRT1, SDC2, SDK1, SEMA3A, SEMA3D, SEMA3E, SEMA5A, SEMA6D, SEZ6, SEZ6L, SFRP1, SFRP2, SGCE, SHANK1, SHISA7, SHISA9, SHOX2, SLC12A5, SLC17A6, SLC1A2, SLC7A10, SLC8A3, SLIT2, SLIT3, SLITRK1, SLITRK2, SLITRK3, SLITRK5, SMARCA2, SNCAIP, SNTB1, SORL1, SOX1, SOX14, SOX2, SOX5, SOX6, SOX8, SPHK1, SPOCK1, SST, SSTR4, SSTR5, STMN2, STMN3, STON2, STX11, SV2B, SV2C, SYNDIG1, SYNE1, SYPL2, SYT10, SYT11, SYT13, SYT5, SYT8, SYT9, TACR1, TCF3, TCF4, TIAM1, TLR4, TMEM106B, TNR, TPH1, TRPA1, TRPC4, TSPEAR, TWIST1, UNC13A, UNC5A, UNC5D, UNCX, USH2A, VCAN, VEGFC, VWC2, WDR36, WNT16, WNT5B, ZNF521, ZNF536, ZWINT

Column: 41467_2024_53874_MOESM4_ESM.xlsx-Supplementary_Data_1-Unnamed_16
Genes (311): ABCC4, ADRB2, AFDN, AHNAK, ALDH1B1, ANKRD28, ANXA4, APBB1, AR, ARHGDIA, ARL6IP6, ASB13, ATP5MC1, ATP8B1, ATP8B2, ATRX, BAX, BBS4, BDP1, BMF, BTG2, BUB1B, C4orf46, CADM1, CAMKK2, CCDC14, CDCA7L, CDH24, CDK2, CFAP68, CIT, CKMT1A, CNDP2, CNOT8, CORO1C, CRIP2, CRTAP, CWC22, CXXC1, DCAF5, DDTL, DDX3Y, DELE1, DHRS7, DLG2, DUSP3, DUSP4, EDN2, EEF1A1, EEF1B2, EIF3E, EIF3H, EIF3L, EIF4B, EMB, ENDOD1, ENOSF1, EXOSC2, EZH1, FAM162A, FBXO21, FBXO38, FHOD1, FZD4, GABRB3, GALC, GALNT3, GIT2, GLO1, GPN3, GPR146, GSTM3, GTF2H2C, HACL1, HERC4, HES1, HNRNPUL2, HPRT1, HS3ST1, HSP90AB1, HSPB1, HSPBP1, IARS2, IGSF9, IMPACT, INTS10, INTS8, IPO7, ITGA2, JMJD1C, KANTR, KDSR, KHDC4, KIF15, KIF20A, KIFC1, KLF9, L3HYPDH, LAMC3, LETMD1, LRIG1, LRIG3, LTA4H, LUC7L3, MAML3, MCM3, ME2, MED28, METAP1, METAP1D, METTL3, MIOS, MMD, MPHOSPH9, MPV17, MPZL2, MRPL3, MRRF, MTERF4, MYC, MYL12B, NAA25, NAP1L1, NASP, NBEAL2, NDUFA12, NEDD4L, NEMP1, NET1, NIN, NIPAL3, NOP53, NPM1, NPM3, NR1D1, NUDT4, NUTF2, PABPC1, PAICS, PASK, PCNX4, PDS5B, PDZD2, PEBP1, PEG10, PEG3, PFAS, PFDN4, PHF19, PHLDA1, PIK3R1, PIM1, PLEKHA5, PNCK, PNISR, POLG2, PON2, POP5, PPA1, PPIH, PPP1CC, PRDM10, PRPH, PSME1, PUS1, PUS7, QDPR, RAB11A, RAB13, RAB36, RAB40B, RABEP2, RALBP1, RAN, RASSF3, RBBP7, RBFA, RBM12B, RBM19, RCL1, RFX3, RNASET2, RNF138, RNF141, RPL10, RPL12, RPL13A, RPL14, RPL15, RPL18, RPL18A, RPL22, RPL22L1, RPL24, RPL28, RPL29, RPL30, RPL37, RPL39, RPL4, RPL7, RPLP0, RPRD1A, RPS11, RPS12, RPS13, RPS14, RPS15A, RPS16, RPS18, RPS19, RPS25, RPS26, RPS27, RPS28, RPS29, RPS3A, RPS5, RPSA, SCCPDH, SEC11A, SECISBP2L, SEH1L, SESN1, SGMS1, SGSM1, SLC25A3, SLC25A37, SLC25A6, SLC35D4, SLC39A6, SLC6A11, SMAD2, SMAD7, SMIM30, SMPD3, SNRPD1, SNRPD2, SNRPE, SNRPF, SNX4, SORD, SPAG8, SPATA24, SPC24, SPRED1, STARD13, STEAP1, STYK1, SUCLG2, SUPT20H, SVIP, SYPL1, TAF1D, TBC1D14, TC2N, TCTN2, TDRP, TEF, TFAP4, TGIF1, THOC1, THRB, TIMM21, TLL2, TM7SF3, TMCO6, TMEM42, TMEM97, TRERF1, TRIM3, TSPAN13, TTC17, TTC21B, TXNRD2, UBE2N, UNG, USP31, UTP20, VDAC1, VSIG10, WARS2, WDR3, WNK3, YES1, ZBTB16, ZBTB44, ZBTB45, ZFHX3, ZFP28, ZMYM3, ZNF140, ZNF253, ZNF302, ZNF43, ZNF471, ZNF524, ZNF529, ZNF551, ZNF552, ZNF589, ZNF671, ZNF677, ZNF717, ZNF738, ZNF793, ZNF808, ZNF814, ZNF85, ZNF875, ZNF91

Column: 41467_2024_53874_MOESM4_ESM.xlsx-Supplementary_Data_1-Unnamed_17
Genes (61): ANPEP, BASP1, BMP1, CALD1, CAP2, CDH2, CDH6, COL16A1, COL1A1, COL4A1, COL4A2, COL5A1, COL5A2, COL6A2, COL6A3, CRLF1, CTHRC1, CXCL1, EMP3, FERMT2, FGF2, FN1, FSTL1, FSTL3, FZD8, GADD45A, GLIPR1, ID2, IGFBP3, IGFBP4, ITGA2, ITGA5, ITGAV, ITGB1, ITGB3, LOXL2, LRP1, MMP14, MMP2, NT5E, OXTR, PDGFRB, PLOD2, PMP22, PTHLH, PTX3, SERPINH1, SFRP1, SNAI2, SPARC, TAGLN, TGFBI, THBS1, THBS2, TIMP1, TIMP3, TNC, TPM1, TPM2, VEGFA, VIM

Column: 41467_2024_53874_MOESM4_ESM.xlsx-Supplementary_Data_1-Unnamed_18
Genes (111): ACSL4, ADRA2C, ANXA1, APBB2, ARHGEF2, BCHE, BCL11B, BMP6, CAMK1D, CDH2, CHN1, CNTN2, CNTNAP1, CSPG4, CTHRC1, DCLK2, DOCK7, DPYSL2, DPYSL5, EN2, EPHA3, EXT1, FAT4, FGF13, FN1, FOXD1, FYN, FZD8, GALR2, GAS6, GNAQ, GSTP1, HIF1A, HOXB3, ID2, ID4, IQGAP1, ITGA3, ITGB1, KIF26A, KIF5A, KNDC1, L1CAM, LHX4, LHX9, LMO4, LMX1B, LRP1, LZTS1, MAP1B, MAP2, MEIS1, MICALL1, MMP14, NCAM1, NDRG1, NEDD4, NEGR1, NR2F2, NTNG1, OBSL1, OLFM1, OLIG2, PALM, PER2, PEX13, PLXNA2, PLXND1, PMP22, PRDM16, PREX1, PRKCI, PRKG1, RAPH1, RET, RIMS1, RORA, RUNX1, S100A6, SDK1, SEMA3A, SEMA5A, SEMA6A, SEMA6B, SEMA6D, SEMA7A, SERPINF1, SFRP1, SIAH1, SLITRK2, SLITRK3, SMARCA1, SOS1, SOX8, SOX9, SPTBN1, STRN, TIAM1, TIMP2, TLX2, TNC, TNIK, TUBB3, UGT8, UNC5B, USH1G, VEGFA, VIM, VLDLR, XBP1, ZEB1

Column: 41467_2024_53874_MOESM6_ESM.xlsx-Fig_1-Fig_1f
Genes (13): ASCL1, ASCL2, CHGA, CHGB, CHRNB2, FOXA2, INSM1, NEUROD1, POU2F3, POU4F1, SCG3, SCN3A, SYP

Column: 41467_2024_53874_MOESM6_ESM.xlsx-Supplementary_Fig_9-Supplementary_Fig_9d
Genes (6): ANXA1, CDH6, CHD6, FSCN1, NCAM1, TGFB1
